Source: Rummagene, which extracts columns of genes from supplementary tables. Genes are given as human symbols even where the study used another organism, and not in the table's order.

Genes (15): CD27, CD4, PTPRC, B3GAT1, CD14, CD69, CD40LG, CXCR5, NCAM1, TNFRSF4, CD19, FCGR3B, CD8A, TNFRSF9, FOXP3
Column: EJI-56-e70246-s001.pdf-1-Manufacturer

Paper: PMC13535474
